Gene lists read by software from the paper's tables and supplementary files (Rummagene). Names were converted to human gene symbols, whatever the organism studied; row order is not kept.

Genes (428): RRAS, CORO1A, PGM1, LDHB, HSPE1, PYGL, PPA1, LUM, PPIA, PSME2, HBG1, HNRNPA1, APOH, TAGLN, C4A, PEA15, APOB, CAT, HSP90B1, SPTB, XRCC5, CD9, FABP5, SLC4A1, CFI, C8A, PKM, LCP1, ALDH2, SELENBP1, MYLK, CFH, PRTN3, ARF1, ARHGDIA, PRDX6, LTA4H, AQP1, RAP1B, CNN1, PLIN4, ILK, SERPINA1, ORM2, HBD, COL6A3, NPM1, ACTN4, BLVRB, HLA-B, SERPING1, S100A9, ACAN, GGT5, DDX39B, PSAP, HSPG2, PFN1, CTSD, AOC3, FGG, KRT10, TPM1, ITIH5, APOA1, LGALS3BP, MAP4, HBA1, IGLL5, HLA-A, SUSD2, APCS, HTRA1, CLTC, C1QC, ALDH9A1, HNRNPK, DES, LTBP4, ITIH4, VAT1, CSRP2, RPLP1, COL1A1, VCP, TUBA1A, TMT1A, FABP4, FMOD, SH3BGRL3, TMED10, TLN1, TKT, PFN2, DPYSL3, PDCD6, PTPRC, PDIA6, IGFBP7, ITIH1, MCAM, MIF, YWHAE, KRT6B, ITGAV, KRT1, ZYX, LASP1, APOE, MYO1D, HBB, DCTN2, ALAD, VCL, PRDX1, BCAM, EMILIN1, TUBB4B, YWHAB, GNB2, SERPINC1, ORM1, HSP90AB1, FBLN5, TUBB, TPM3, MYH10, C8B, GANAB, YWHAH, TXN, OGN, H2BC14, TALDO1, HNRNPA2B1, PGD, FRZB, NPNT, LTF, HSPB1, HSPA8, PDIA4, CDC42, TPI1, PDLIM5, HSPA5, AMBP, CLEC3B, APOC3, SLC25A3, H4C1, IDH2, S100A8, COL6A2, PDLIM1, CALR, PARVA, SERPINF1, SPTBN1, ITGA8, MZB1, PRDX5, ALDOA, KNG1, CAP1, COL14A1, GLO1, ANXA3, ALB, FBN1, CA1, PGK1, HSP90AA1, TTR, KPNB1, AHSG, FBLN1, ACTN1, ADH5, SPARCL1, ACSL1, PLIN1, S100A4, HLA-DRA, MTPN, EHD2, TPM2, ARPC1B, VTN, S100A11, MYH11, PPIB, GSN, HNRNPM, ENO1, RTN4, RAB7A, SOD2, TYMP, P4HB, ITIH2, LAMC1, FLNA, NNMT, LTBP1, JCHAIN, SLC2A1, ANXA6, LCN2, MDH2, ANXA2, MYADM, KRT2, VCAN, C1QB, GSTP1, APOD, GNAI2, RPN2, C6, SET, GNB1, CRYAB, TXNDC5, ANXA4, EPHX1, ANXA1, CKB, CLIC4, BPGM, GPD1, ALDH1A1, A2M, POSTN, GPI, TMSB10, COL18A1, PSME1, GYG1, SPTA1, CAV1, H1-2, PTGIS, CNN2, RPN1, PON1, VDAC2, RHOA, F13A1, CD44, EFEMP1, ITGA7, PEBP1, CSRP1, LAMP2, VDAC1, CUTA, PRDX2, HNRNPC, APOA2, CTSB, CD151, CAVIN1, ANK1, KRT16, TGFBI, ITGB1, TNS1, CAND1, FHL1, ANXA5, C9, RACK1, CAPNS1, HNRNPA3, HP, ITGA3, GAPDH, LPP, CD36, APOC1, PGAM1, CP, PRELP, EEF2, PARK7, C8G, ACTB, FASN, ARF4, FN1, A1BG, DSTN, PYGB, AHNAK, CLIC1, UBA1, IDH1, YWHAZ, ACTC1, C3, ECHS1, S100A6, CD81, CYB5R3, AKR1A1, LAMA5, CCT3, YWHAQ, EEF1G, CANX, MFGE8, TMSB4X, HSPD1, ATP5F1A, SLMAP, ACTR3, CNDP2, TF, GDI2, SPTAN1, LGALS1, MYL6, ARL6IP5, COL4A2, SOD3, CDH13, LMNA, CA2, MT-CO2, SERPINH1, HPX, IQGAP1, YWHAG, ARPC4, GSTO1, COL6A1, SEPTIN2, LAP3, CBR1, MDH1, COTL1, DPYSL2, CLU, ABI3BP, DDOST, ACTR2, MSN, COL1A2, CFB, PGM5, BGN, LBP, MYH9, TUBA1B, GSTM1, NUCLEOLIN, MYL9, ANXA11, SAMHD1, SOD1, MYO1C, RNH1, LMCD1, KRT9, EIF5A, C4BPA, DDT, LAMB2, HAPLN1, CAST, FERMT2, GC, DAD1, PNP, FGA, SERPINA3, PDLIM7, DCN, RAB11B, APOC2, THBS2, WDR1, SAA1, TPD52L2, HRG, PLG, TPM4, SH3BGRL, PTBP1, LDHA, CNN3, LTBP2, FBLIM1, CFL1, ADH1B, ATP5F1B, ALDH1B1, CES1, STOM, CYCS, RPSA, PLS3, ITGA1, F2, NIBAN1, SLC25A6, PDLIM3, THBS1, CALD1, CRIP2, AGT, HSPB6, C5, NME2, CAPZA2, GNG12, VIM, APOA4, GLUD1, TAGLN2, PALLD, FGB, TGFB1I1, ACO2, RPS12, PDIA3, PSMB2
Column: mmc3.xlsx-Human_aorta_samples-Alternate_IDs

Paper: PMC12637250
